Source: Rummagene, which extracts columns of genes from supplementary tables. Genes are given as human symbols even where the study used another organism, and not in the table's order.

Genes (5): CAV1, TES, FOXP2, ST7, MDFIC
Column: 1476-4598-9-190.nxml--Gene_Link
Caption: Based on the NCBI database, there were total of 2**1**  SNPs with frequency of LOH > 30% detected in 75 paired tumor tissue and matched adjacent normal tissue samples from GC patientsFOXP2TESMDFICST7CAV1

Paper: PMC2915979
